Source: Rummagene, which extracts columns of genes from supplementary tables. Genes are given as human symbols even where the study used another organism, and not in the table's order.

Genes (35): LUC7L2 MED12 POLR3A TRMT112 GTF2B RUVBL1 NNT SIN3A SMARCA4 COPS2 PMPCA NSF RUVBL2 RFC2 CTCF VAPA HEATR1 ADNP COPS4 ACADVL SMARCC2 DKC1 SMARCC1 COPS3 USO1 XRN1 SETDB1 CREBBP SAP18 NPEPPS DDX17 TARS1 STAT1 RPLP1 CCDC47
Column: Table_2.docx-0-RPB
Caption: play very important regulatory factors regulated autophagy-mediated CRC cell death in DEAG regulatory network (**Supplementary Table S2**)  Click here for additional data file

Genes (130): GABBR2 JUND SP1 FOS ERG SMAD4 TARS1 BATF NAMPT MYC STX1A TFAP2C SPI1 CEP126 PMPCA SIX5 HEATR1 SMAD2 RUNX2 JUN SMARCB1 POLR3A GTF2B SMARCC1 ELF1 GATA2 LUC7L2 RAD21 COPS2 EBF1 CCDC85B ESR1 XRN1 ETS1 BDP1 CREBBP ZBTB33 RPRD1B E2F1 CCDC47 FUNDC2 BCL3 GABPA USF1 STAT1 COPS7A DDX17 BCL11A EGR1 GOSR1 HNF4A TAF1 GABBR1 RPLP1 CEBPA ABCD3 DKC1 TRMT112 MED12 DRD2 SRPRA E2F6 NFYB PAX5 PGM1 POU5F1 RFC2 TP53 NRF1 USHBP1 AR ERG28 SNAPC4 CD28 PTPN9 RCBTB2 EP300 NR3C2 GRIA3 SLC25A1 SMARCC2 MBIP ESRRA STX4 ARRB1 HEY1 RUVBL2 COPS6 E2F4 VAPA PBX3 SMARCA4 SETDB1 PPARG NFKB1 STAT2 COPS3 SAP18 NSF SIN3A POU2F2 ACTL6A ACADVL TCF7L2 BRME1 SPDEF DHRS4 TP63 NANOG MAX TCF12 CUL5 IRF4 COPS5 SREBF2 NNT GRIA2 ADNP REST SREBF1 NAPG GATA6 USO1 COPS4 TFAP2A RUVBL1 HSF1 CTCF FOXP2 CEBPB
Column: Table_2.docx-0-Node
Caption: play very important regulatory factors regulated autophagy-mediated CRC cell death in DEAG regulatory network (**Supplementary Table S2**)  Click here for additional data file

Genes (84): STAT1 POLR3A E2F1 CTCF STAT2 E2F4 PGM1 BATF EGR1 SMARCC1 ERG HEY1 SETDB1 DDX17 SNAPC4 RUVBL1 MYC SMARCC2 SMARCB1 FOXP2 EP300 SPI1 REST USF1 NSF ATF3 ELF1 GATA2 NRF1 PBX3 ZBTB33 TFAP2A MAX ABCD3 SP1 BRF1 RAD21 GTF2B ETS1 SREBF2 BCL3 JUN NFYB AR SIN3A FOXA2 TFAP2C SMAD4 TCF12 TP63 SREBF1 GATA6 POU2F2 ESR1 MED12 COPS4 RUNX2 SMARCA4 PPARG POU5F1 FOS IRF4 CEBPA EBF1 GABPA BDP1 SMAD2 PAX5 NANOG TCF7L2 ESRRA SIX5 HNF4A SPDEF HEATR1 E2F6 CEBPB NR3C2 TAF1 BCL11A CREBBP NFKB1 JUND HSF1
Column: Table_1.docx-0-Node1
Caption: regulators and downstream regulated genes of the nine genes of COAD (Figure 6B and **Supplementary Table S1**)  Click here for additional data file

Genes (66): STX1A TRMT112 NAMPT XRN1 S100A1 GRIA2 GABARAP COPS7A SORD HEATR1 ABCD2 COPS5 MBIP CUL5 NNT RPRD1B COPS3 COPS6 ABCD3 DRD2 SAP18 ERG28 NAPG CEP126 SNAPC4 CD28 BRME1 LUC7L2 CCDC47 DKC1 TARS1 SRPRA COPS4 S100B RUVBL2 NPEPPS RPLP1 NSF SLC25A1 ADNP FUNDC2 TP53 PMPCA RUVBL1 ACADVL GOSR1 VAPA DHRS4 COL6A2 COPS2 RCBTB2 USO1 GABBR1 CCDC85B USHBP1 ABCD1 POU2F1 ACTL6A STX4 PTPN9 PGM1 RFC2 GABBR2 PEX19 ARRB1 GRIA3
Column: Table_1.docx-0-Node2
Caption: regulators and downstream regulated genes of the nine genes of COAD (Figure 6B and **Supplementary Table S1**)  Click here for additional data file

Paper: PMC7100633
